Paper: PMC10762672 (part 3 of 4)
Source: Rummagene, which extracts columns of genes from supplementary tables. Genes are given as human symbols even where the study used another organism, and not in the table's order.

Column: pwad027_suppl_supplementary_table_s1.xlsx-hVSMC_WT_hypoxia_vs_normoxia-Symbol
Caption: 857, 259, 205 downregulated DEGs in hMSCs, hVECs, and hVSMCs, respectively (Fig. S1E and **Table S1**)  Click here for additional data file
Genes (324): GRIN2D, JDP2, NUP54, UGCG, ID3, ZNF219, ADM, TIMP3, JUND, MASP1, PTPN13, TDO2, COL9A3, PCNX2, CTSV, SLC7A1, SH2B3, KLF12, USP53, EGFL6, INPP5J, CLDN11, CPA4, MAGEH1, THSD1, CNTN6, APOBEC3C, GAS2L1, CA12, TMEM11, SUSD5, CAVIN2, KLHL29, TIMP1, TBX3, GEM, UNC5B, TPBG, MMP15, DIAPH2, COL9A2, NXPH2, PRSS23, PGK1, RARRES2, DCC, FBLIM1, ANGPTL1, FZD7, AMOT, SPSB1, SOX12, ATP1B1, PTPRT, EGLN3, ATF5, TUFT1, GAMT, CYP2W1, STXBP6, SPON2, SCUBE3, CLK1, OSTN, GPHRB, PTX3, MICAL1, FRZB, VPS13A, COL15A1, CCN1, LZTS3, S100A6, HAPLN1, MAPK3, NAT14, FLYWCH1, ART4, SCN8A, MID1IP1, TBX20, FYCO1, LLGL2, ADA2, DES, GPHN, ANK3, SNED1, OLR1, ABCC9, GDF7, NPW, ENPP2, FGL2, PHLDA1, DDR2, ANGPT1, SWAP70, TIMM23B, NT5E, NOLC1, ETV1, HHIPL1, SLFN5, AK5, MGP, PXK, BAALC, ADAM33, ELN, RHOU, MYLK, GPX7, FMOD, CHRDL2, SPRY2, PSPH, BBC3, FOSL1, CEBPB, NEBL, SPARCL1, ADAMTSL4, ZNF467, PDGFA, PKP1, THBS2, OLFM2, ANGPTL6, BLTP3A, CTHRC1, HSPB7, CNN1, NDRG2, LDLR, SMOC2, PLA2G2A, CDKN1C, ANOS1, ATP10A, PLEKHH3, KRABD3, WNT2, CARD19, DKK3, MATN2, TM7SF2, CMKLR1, SNN, EFNB3, SLC6A6, PCSK1N, FLOT2, PTGFR, NTRK2, FAP, CHI3L1, ETS2, KIF26B, EPHA2, MPHOSPH6, IER5L, GLP2R, ABCC4, BCORL1, SOCS3, SPOCD1, F2RL2, COXFA4L2, MYOCD, F3, SLC7A5, BZW2, FAM156A, CYB5R2, ETV5, GRIA1, SLC38A5, LSM12, ZFP36L2, CHRM2, SPTBN2, FJX1, CYFIP2, SERPING1, ITGA3, CXCL12, PLEKHA7, PLXNB3, ST6GAL2, PCSK9, GNG2, WNT5A, SERPINE2, SULT1E1, SLC10A7, PCSK1, CYS1, P4HA2, PCK2, IRS1, AK4, HBEGF, SLC7A11, GRIK1, DUSP5, DNTTIP2, ID1, TMEM132A, ALDH2, GARRE1, CAV2, INHBE, KITLG, OGN, PLAU, CHAT, SEMA6D, TNC, SCG2, DPH2, SALL2, AJUBA, EPHB2, DSEL, FHOD3, SV2A, OR51E2, MLC1, DCBLD2, TM4SF1, SRCIN1, HOXB9, SLC16A3, SPOCK1, LOXL4, GRB10, IRAK3, SNTB1, AFAP1L2, LAMA1, AQP1, EMP1, VGF, SLC6A9, SULF1, LONRF1, RAB3C, LAMC2, RCN3, PGPEP1, TENT5B, PLBD1, FGFBP3, HSD17B2, BACH2, RPS6KA2, ADGRG1, NRK, CPXM2, CACNG7, KCNE4, G6PD, SFRP1, SLC17A9, LRRC32, NNMT, P2RX1, ADM2, ITGA8, AARS1, TYMP, TM7SF3, TRANK1, AHR, L1CAM, MTCL1, C11orf87, LDHA, P4HA1, OLFML3, NSG1, PROK1, VLDLR, ANKRD11, FHL2, HHAT, STC1, PTGDS, ARG2, IL2RB, NTM, ZNG1E, TENT5C, BDNF, SEMA6B, ARL4A, EPHA3, LYNX1, C7, ECRG4, KCNMA1, NEFL, HMCN1, ARSJ, RAB27B, A2M, SLC7A14, TENM4, ADGRL3, RTL1, ERF, ZNF579, SERPINE1, OLFML2B, NR2F2, CRTAC1, GEN1, MMP28, ALPK3, F10, TRIB3, GPR162, ABHD10

Column: pwad027_suppl_supplementary_table_s1.xlsx-hVSMC_HIF1KO_vs_WT_in_hypoxia-GeneID
Caption: 857, 259, 205 downregulated DEGs in hMSCs, hVECs, and hVSMCs, respectively (Fig. S1E and **Table S1**)  Click here for additional data file
Genes (718): ELN, ARB2A, C3, COBLL1, CYP1B1, TERF1, ADAMTS9, LAMA4, CNTNAP3B, BIRC3, LAMC2, CFH, CDC42EP3, RGPD5, TRPM7, STXBP6, F2RL2, LGALS1, DSC2, ST7, KLF5, C3orf52, WFDC1, COL26A1, DLG2, TSPAN11, ADAMTS15, EBF3, EDIL3, NOTCH1, KNDC1, ARFGEF3, DOCK9, NRG1, IRX6, PAPPA, LOXL4, MAB21L2, SLC6A17, PCDHA10, NCKAP5, HAPLN1, SARS1, FBN1, WNT5A, DKK2, FBXO2, PTGFR, PCSK1, JAZF1, CSMD2, SOCS3, PLN, MEX3B, PCDHGA11, THBS1, IGF2, GREB1L, OLFM3, TMEM65, TFPI, RBP7, PLOD1, CILP, PLEKHG1, SLC17A9, IGFL2, TMEM26, IGFBP2, MYL4, SLC18A3, EHD4, LRRC3B, TBC1D15, WASHC2C, GPC6, KALRN, AGTPBP1, G6PD, KCNE4, TMEM88, KCNMA1, EPB41L5, NES, RCN3, MBP, CRABP2, SNTB1, AFF2, HSDL2, GRK3, FBXO8, PLA2G12A, RAMP1, PRDM6, PHACTR2, MYLK, SEL1L3, SIGIRR, NSG1, DSG2, CARMIL1, SERPINE2, PPP1R3G, TSPAN13, AGAP1, ID2, SAMD5, GABRA5, RFLNB, GDF6, PTGER4, FRAS1, CCND2, FBXO32, ST6GALNAC3, TMEM47, TBC1D4, S100A6, BNC1, C11orf87, SPRY4, GALNT1, STRBP, EGFLAM, WNT11, NELL2, TCEAL1, STEAP3, PAK4, ZNF467, COL8A2, SEMA3C, ALX4, RAP1GAP, CEMIP, LRRTM1, SMTNL2, ZNF708, SLC38A5, TES, ADAMTS14, ABAT, PPP2R5A, TLE1, NHSL3, TGFBI, TRNP1, LUZP2, HIF1A, SMPD3, SH3GL3, SLC7A2, PRSS23, CTSV, ERVH48-1, CMKLR1, FST, CTHRC1, EBF2, B3GALT2, FGF10, CCDC3, TNNC1, COL4A6, THRB, MECOM, CPS1, TNFRSF21, PRLR, FMOD, CHRDL2, PLEKHH1, SOD3, ITGA1, EFNB2, TIMP1, SH3TC2, GPC4, CACNA1A, SYTL2, SERTM2, SOX4, P2RY1, YIF1B, PCSK9, KLHL29, MAGI1, CAP2, PTGDS, ITGB8, KLF4, HSPB6, PHETA2, TENM3, ENG, MASP1, RAP2B, SLC7A7, SSTR1, PREX1, CRISPLD2, FMR1, CCN3, ECM1, FOSL2, SLITRK5, CAVIN2, RSRP1, PDGFC, STOM, ADAMTS19, CRB2, COL15A1, SLC38A1, LDHA, SOX11, CELSR1, CHRNA3, MYO3B, ZNF528, EDNRA, RARB, ARL4A, DUSP6, S1PR1, CDH6, DLGAP1, ITGBL1, FOXP4, DGCR6, GIPR, UNC5D, SRPX2, CLMN, ETV5, COL8A1, VKORC1, GLCCI1, IL33R, FAM43A, KIAA1958, SLC2A1, LRRN3, TFPI2, IL11, SHISA2, CLNS1A, SBSPON, COL5A3, C1orf21, INHBE, LOXL2, CHI3L1, PROK1, PRKAR2B, CLU, OGFRL1, ABTB3, HEBP2, TBX2, PTK2B, ALDH1A1, FSHR, ROBO2, MICAL2, ELFN1, USP13, UPK3B, DAAM2, MAN1A1, SDC2, KCNJ8, APOE, KRT19, SMOC2, MYRF, ODAM, HOXC10, ZNF589, MMS22L, FSTL3, FOXP1, SLIT2, CCN4, DTX4, LRRC1, UTP14C, SPRY1, IL18R1, LOX, GALNT13, UNC13A, CYB5R2, DNAJC15, FRZB, TOX, KLF7, SEMA3F, PRKCZ, CNTNAP2, RIMS3, SFMBT2, AEBP1, OGDHL, CPA4, SYTL5, CEP44, NUDT15, ALDH1A2, TYRP1, EVA1A, CAMK1D, THBD, PLCH2, CXCL14, CUX1, HAS2, SIX1, TRIM62, PDE1C, EIF3C, CDON, DPP10, CNKSR3, SYPL2, P3H2, CXADR, CNTN5, RGS4, HEY1, SEMA3E, MAGEH1, GAP43, DGKI, RSL24D1, LIN7A, PDGFRA, ENO1, LMO4, MAPRE2, SIX4, TEK, BCHE, MLC1, OSBPL1A, GPRC5C, PDE1A, PTPRH, SPTLC3, CPNE7, CHRM2, MSX2, FOXF1, RELN, SOWAHC, LSM8, NQO1, KCNJ3, ODC1, GALNT9, GUCY1A1, ENC1, PCDH18, MEOX2, ALDOC, EBF1, FREM2, LGR5, USP25, ID3, SLC35G2, LURAP1L, PARD6B, SGCD, PARM1, CDH13, COL14A1, WNT5B, ZFPM2, INHBA, SCUBE2, NID2, SLC6A6, LGALS3, RALGPS2, MAFB, ABCC9, CD55, COL4A5, LRRC8C, UAP1L1, ADAM28, LRP2, BBLN, PLA2G2A, SH3BGRL3, GALNT16, IRX3, GCA, KIT, SOX6, ADAMTS7, SULT1E1, TPK1, ARRDC4, ANO5, GPNMB, TRPS1, LIMCH1, THSD7A, CLEC11A, GALNT7, ZBTB38, RTL1, CHN1, OLR1, VPS11, NEDD9, TCEAL3, GNAO1, COLEC12, C1orf54, PTCH1, WNT2, ADCYAP1, MAMDC2, PTPRJ, DACT1, PDE3A, PLAC9, ISLR, SHOX2, KAT2B, SLC2A8, COL9A1, ABCC4, OLFM2, YAP1, NEO1, HS6ST2, SOSTDC1, BTBD3, PALS1, SLC35A3, MYO1D, GLP2R, CXCL12, FRMD4B, NEFM, KLHL31, CLEC3B, PRCD, GATA5, NPNT, PBX3, THY1, ZNF91, CARD11, PPP2R2B, ITGB5, SLC17A8, PCP4, CARNS1, MYCN, PERP, MCF2L, LEPROTL1, ACAN, SFRP2, NHS, LNPEP, MTRR, PPP1R14A, EPS8L2, CBLN2, USP12, FLNB, KDR, LDB2, KANK4, SPINT1, STK32B, NHSL2, CDH7, LRRN4, ITGA6, ANGPT1, TOR4A, GPHN, PIEZO2, TDRP, KCNK6, FAT4, GATA6, SERPINE3, NEK5, CCDC85C, RHOBTB1, TAGLN, CHML, TMEM98, SPON2, CHAT, EYA4, LRATD1, ABI3BP, ANXA3, PRR16, PTPRK, ANKRD29, SERPINB9, GABRB3, ADM, P4HA2, AXIN2, ANK2, DKK1, FGFR3, TRIM36, CNTNAP4, CLEC3A, ISOC1, PROM1, RHPN2, VLDLR, PKP1, TMEM37, CYP2W1, ACTA2, NAP1L1, COX6B2, HDAC4, HSD17B2, ART4, ACKR3, COL12A1, PRDX4, DCN, LIX1, BMP5, CHGB, GCNT1, FAP, AKR1B1, TNNT1, NTRK2, MANEA, TSPAN15, SCG2, SEMA3D, ZNF692, P4HA1, CNKSR2, B3GNT2, NTMT1, RHOU, PODXL, SPINT2, UNC5B, RGS11, CD44, AKAP5, NT5E, IGFBP7, RGS16, BICDL1, PTX3, PTPRM, ANTXR2, MAP2K5, ATP7B, NHERF1, PAMR1, NRXN1, CELF2, DPP4, SLC38A4, DMD, EZR, FAR2, SYNPO2, CC2D1A, PREPL, RGS5, SLC8A1, LCN9, PGAM1, TMTC1, BCAM, SPOCD1, SLC40A1, SLC16A3, CD34, RCAN3, DNAJC22, GXYLT2, SLFN5, MSC, PABPC5, SVEP1, NNMT, TFRC, KAZALD1, DRAM1, ATP10A, CAPN6, IRAG1, ABCA8, GPX7, TGM2, LAMA3, LRRN1, CNTN1, ZNF185, CTSH, BST2, NECTIN3, PYGM, PM20D2, NAALAD2, NPTX2, SHISAL1, BDKRB1, ITM2A, ZC2HC1A, MT2A, NUP210, PLXDC2, PLPP3, TMEM132C, APLP1, PLEKHG4B, LMOD1, GCNT2, CPXM2, FOXC1, MGST1, FGF7, ZNF521, GALNT14, CD2AP, FKBP11, S1PR3, RSPO3, STC1, LRATD2, TMEM255A, AKR1B15, NDUFS4, CRLS1, TPD52L1, TIAM1, CCNG2, IL4R, SOS2, FADS3, PAX9, GREM2, LGI1, AHNAK2, PRKCB, EEF1A2, TINAGL1, GTSE1, CDHR1, MAPK8IP2, RYK, CRABP1, CTSC, RHOJ, PKHD1L1, DRD2, COL9A3, TPPP2, SPRY2, ACTG2, PKM, ABCA5, DSC3, PLP1, ADAM12, NHSL1, APCDD1, SMPDL3A, EPHA7, CFI, LTBP2, SPTBN2, BNC2, GRIN3B, ADAMTS1, EMILIN2, F2R, FAM111A, PRELID1, FAT3, LMO3, TIMP3, PDZD2, ADGRG6, SIPA1L1, AQP1, GFOD1, TMEM151A, OPN3, PRKG1, IL7, SVIL, ITGA5, NDNF, FYB2, NDRG2, NPR3, SSH3, VCAM1, ADAM19, TNMD

Column: pwad027_suppl_supplementary_table_s1.xlsx-hVSMC_HIF1KO_vs_WT_in_hypoxia-Symbol
Caption: 857, 259, 205 downregulated DEGs in hMSCs, hVECs, and hVSMCs, respectively (Fig. S1E and **Table S1**)  Click here for additional data file
Genes (724): PTPRJ, EDIL3, VPS11, CHI3L1, TINAGL1, MGST1, MYO1D, MAMDC2, AHNAK2, SOS2, CAPN6, MYRF, PTGFR, SFMBT2, NEK5, LRRTM1, ITM2A, SFRP2, SPTBN2, TMTC1, GFOD1, RGPD5, NUP210, DLG2, GPC4, DNAJC22, NRXN1, FRAS1, LIN7A, FOSL2, PRKG1, C3, ZNF692, WFDC1, LDB2, NHSL3, MANEA, TNFRSF21, PREPL, SOCS3, NHSL2, TCEAL3, SLFN5, SIPA1L1, WNT2, PRR16, ECM1, MSX2, RHPN2, PLA2G2A, LMOD1, MASP1, LOXL2, SERTM2, CCDC85C, APCDD1, ARRDC4, FKBP11, ST7, NEFL, FRZB, ACTG2, CXCL12, TPK1, EGFLAM, CRISPLD2, AGTPBP1, KCNK6, ITGA6, NT5E, RGS11, TMEM151A, ACTA2, NDUFS4, CPNE7, SLC38A5, SOX4, FST, PRKAR2B, PDGFC, SPOCD1, CNTN5, CYB5R2, FOXC1, FBXO2, CNKSR2, BCAM, ADGRG6, TFPI2, S1PR3, SOX6, LMO3, B3GNT2, CSMD2, PHETA2, PAK4, GREM2, EPB41L5, GNAO1, ADAM12, ARB2A, TERF1, MYCN, TIAM1, F2R, CCDC3, ITGB5, TCEAL1, NHSL1, TEK, STRBP, PTX3, SH3BGRL3, PLEKHG4B, KLHL31, OLFM2, PRDM6, SVIL, ADAM28, AKR1B15, RALGPS2, TBC1D15, VLDLR, SEMA3F, NEO1, FAR2, SH3GL3, SLC7A2, KNDC1, SMPDL3A, RAP1GAP, CHRM2, RHOU, ACAN, C1orf21, BIRC3, ABI3BP, TBC1D4, PRDX4, CTSC, SPON1, FYB2, PKM, ANO5, PKP1, EPHA7, CRLS1, CNKSR3, RAP2B, PTPRM, SMPD3, GALNT1, DPP10, GPX7, SLC18A3, COL26A1, RHOJ, GPC6, PCSK9, SSTR1, PDE1C, NDNF, IKBKE, CLEC3A, TAGLN, LRRN3, NUDT15, GPRC5C, UNC5D, IGF2, RSL24D1, OGDHL, IL18R1, RFLNB, SPRY4, BMP5, PARM1, OGFRL1, CFH, GALNT14, BNC1, IGFBP2, SOSTDC1, TIMP3, CD44, SYTL2, DTX4, PBX3, VKORC1, ADAMTS1, SMOC2, MAP2K5, DGCR6, CPS1, TRIM36, COBLL1, WNT11, TMEM98, CTSV, SLITRK5, CYP1B1, ADAMTS7, DMD, PCDH18, LRRC3B, FSHR, INHBA, CLNS1A, HS6ST2, DNAJC15, SRPX2, MYO3B, UPK3B, CELF2, CYP2W1, THY1, EFNB2, GLP2R, DCN, COL5A3, TMEM37, ANXA3, SIGIRR, RSRP1, PCDHA10, TFPI, UNC5B, TRPM7, DOCK9, NRG1, CAVIN2, ST6GALNAC3, STEAP3, FAP, COL8A2, ITGA1, MLC1, VCAM1, MAGI1, LRRN4, TMEM47, AKAP5, LMO4, SHISAL1, S100A6, KANK4, FSTL3, EEF1A2, PTK2B, PTPRH, TBX2, ANTXR2, COL9A3, KALRN, ENO1, ZNF91, GUCY1A1, FOXP4, COL9A1, SLIT2, CDH7, TMEM65, F2RL2, ABAT, C3orf52, PYGM, CNTN1, MECOM, ZBTB38, BTBD3, INHBE, IL33R, ODC1, SLC2A8, PLXDC2, PROM1, CD2AP, DACT1, FRMD4B, ELN, DSC2, COL8A1, P4HA2, GREB1L, SPON2, GRIN3B, EIF3C, FGFR3, SERPINB9, BCHE, TOR4A, USP25, ALDOC, ATP7B, PARD6B, PCDH20, UNC13A, DGKI, COL15A1, ATP10A, PRELID1, PRCD, CBLN2, LNPEP, DSC3, NPR3, ODAM, TNMD, BICDL1, PIEZO2, PREX1, LGALS3, KCNMA1, CRABP1, CPXM2, WNT5B, KIT, SLC7A7, NSG1, GATA6, GXYLT2, SHOX2, GALNT16, TMEM255A, ANGPT1, MAN1A1, LGI1, UAP1L1, KLHL29, FAT4, SYTL5, DLGAP1, PDE3A, CHAT, ETV5, STC1, LOX, SLC2A1, NEFM, ALX4, RSPO3, COL4A6, TPPP2, CLU, DRAM1, EYA4, MMS22L, IGFBP7, DSG2, C11orf87, PAMR1, SEMA3D, PRKCZ, KLF4, RAMP1, CEMIP, CACNA1A, ART4, LIX1, ENG, PM20D2, NOMO2, GIPR, KCNJ3, AQP1, SCG2, CLEC11A, APLP1, CARD11, ZNF467, CD55, P3H2, SLC6A6, STXBP6, ISLR, CCN4, SPRY2, EBF2, SLC35G2, DRD2, TMEM88, CMKLR1, KAZALD1, CARNS1, GTSE1, CHML, TOX, PROK1, ADAMTS15, BBLN, PLAC9, PDGFRA, CFI, CARMIL1, GALNT7, ITGBL1, OPN3, LURAP1L, ELFN1, GATA5, ABCC9, S1PR1, SLC17A8, LCN9, ABCA8, SLC17A9, IL7, CDH13, TNNT1, ABCA5, HIF1A, SAMD5, ABTB3, ADAM19, ANKRD29, UTP14C, ADAMTS19, OSBPL1A, PLOD1, PLP1, BNC2, KLF5, ALDH1A1, ITGB8, LRRC8C, MAPK8IP2, MICAL2, C1orf54, PGAM1, SEMA3E, KAT2B, LRRN1, HAPLN1, SNTB1, DAAM2, ZFPM2, EZR, NAP1L1, RGS4, CC2D1A, KRT19, MCF2L, SPINT2, NCKAP5, GCA, PLEKHH1, ERVH48-1, LAMA3, ZNF185, RGS16, PTCH1, ZNF521, AKR1B1, LDHA, PPP2R5A, CD34, MBP, SLC6A17, CTHRC1, FAT3, PDZD2, HSD17B2, B3GALT2, RELN, NDRG2, PAPPA, COL12A1, KCNJ8, SLC16A3, ACKR3, CRB2, IRX3, HSPB6, TRIM62, PODXL, PLN, CLMN, NQO1, IGFL2, FREM2, TMEM26, PTPRK, PLEKHG1, PERP, FMOD, FBXO8, USP12, NID2, RBP7, CNTNAP4, GALNT13, SERPINE2, SEMA3C, LIMCH1, TSPAN13, HEBP2, COL14A1, CHN2, DKK2, GABRA5, PPP2R2B, SLC40A1, CDH6, TGFBI, NAALAD2, CXCL14, NELL2, THBD, THBS1, ADAMTS14, RIMS3, LGR5, TYRP1, GCNT1, GDF6, CEP44, FLNB, PPP1R14A, MAGEH1, CHRDL2, SCUBE2, SPINT1, SGCD, RCN3, FAM43A, IL4R, ZNF708, ARFGEF3, SPRY1, PRKCB, CAMK1D, EBF1, MAFB, AGAP1, CDON, IRX6, CHGB, MEX3B, HEY1, CUX1, SERPINE3, MTRR, SULT1E1, PAX9, LAMA4, HSDL2, NNMT, CDC42EP3, NTRK2, PTGER4, PTGDS, PLPP3, ENC1, COX6B2, WASHC2C, MAPRE2, KCNE4, WNT5A, TNNC1, TSPAN15, HDAC4, GCNT2, NPNT, LRATD1, JAZF1, SOD3, OLFM3, BST2, SYPL2, RARB, TLE1, PLCH2, THSD7A, ROBO2, SLC35A3, EBF3, CXADR, AFF2, LTBP2, RGS5, TSPAN11, MYLK, ID3, EMILIN2, CELSR1, IRAG1, ITGA5, TMEM132C, PLA2G12A, HAS2, TES, TFRC, NHS, CNTNAP2, THRB, NPTX2, SHISA2, NES, SIX4, GABRB3, KIAA1958, CLEC3B, CHN1, SBSPON, TDRP, ABCC4, RTL1, FBXO32, TIMP1, MSC, GALNT9, KLF7, ADAMTS9, ZNF528, TGM2, ARL4A, PABPC5, APOE, MAB21L2, LRP2, ISOC1, EPS8L2, P2RY1, G6PD, SH3TC2, TPD52L1, P4HA1, ZNF589, STOM, DPP4, FOXF1, FMR1, ZC2HC1A, CCND2, NECTIN3, NTMT1, SLC38A4, GRK3, PCSK1, SSH3, PKHD1L1, GPHN, GLCCI1, PDE1A, TRPS1, CCNG2, MYL4, RYK, DUSP6, YAP1, SLC38A1, DKK1, MT2A, ANK2, LAMC2, BDKRB1, EVA1A, SDC2, KDR, AEBP1, SPTLC3, SMTNL2, PCDHGA11, IL11, LEPROTL1, NEDD9, FADS3, LRRC1, FGF10, TENM3, STK32B, CAP2, FGF7, SOWAHC, NHERF1, GAP43, NAA38, FBN1, CTSH, FAM111A, NOTCH1, EDNRA, USP13, ALDH1A2, PCP4, CNTNAP3B, HOXC10, MEOX2, PPP1R3G, COLEC12, TRNP1, RCAN3, CDHR1, LGALS1, RHOBTB1, PHACTR2, FOXP1, GPNMB, SVEP1, CRABP2, LUZP2, LOXL4, AXIN2, DACH1, OLR1, SEL1L3, EHD4, PRSS23, COL4A5, CHRNA3, ADCYAP1, PALS1, SIX1, SOX11, CPA4, TXNIP, PRLR, LRATD2, CILP, ID2, SYNPO2, SLC8A1, YIF1B, ADM

Column: pwad027_suppl_supplementary_table_s1.xlsx-hVEC_WT_hypoxia_vs_normoxia-GeneID
Caption: 857, 259, 205 downregulated DEGs in hMSCs, hVECs, and hVSMCs, respectively (Fig. S1E and **Table S1**)  Click here for additional data file
Genes (506): CAVIN2, TMEM258, EHD4, DDIT4L, NQO1, PCSK6, AK4, CLDN1, PTP4A3, CSRP2, ACP5, TNIP1, EPAS1, C2CD4B, BMP6, HPSE, IRF2BPL, DIPK2B, TMEM37, AXL, NPTX2, H1-0, MGLL, IGFBP3, CD164, ZNF185, BBC3, CBX2, CAV1, PBX1, OPN3, F2R, PROM1, RPS15A, SDF2, RIN2, JPH1, MTHFD1L, CHRM3, RBP7, LIMD1, REN, AMDHD2, PYCR1, SLC30A1, SAMD5, AURKA, TRAPPC6A, CEACAM19, ADCY6, LYN, ANKRD1, PDK1, HMGN5, APLN, IGFBP7, SMPD1, MYL9, HOXD3, MYEOV, PPIC, TCIM, NEBL, TPP1, GSN, JAG1, HYAL2, GPR137B, DUSP10, STXBP6, SIPA1L2, MRPL1, ITGA3, PPIB, KCNJ2, WDR54, PALMD, ADAMTS9, RRAS, TFRC, RGL1, SULF2, ATP8A1, CNKSR3, MYRF, COL21A1, TMEM38B, ADAMTS1, FLNC, HMOX1, EMCN, ATP6V1E1, PDE4B, PRCP, DYNLT5, TSPAN13, MACO1, PDGFB, TAGLN, ME1, MEOX2, SGK1, ADSS1, LASP1, GATA5, ADAMTS15, HSP90B1, UBC, HOXD1, GALNT6, MANF, AMOTL2, CD276, LDHA, RPP25, GSTK1, SLC50A1, LIPA, ADGRL4, CAV2, RASGRP3, ALPK3, HAPLN1, ENO1, ICOSLG, EMP3, MRPL33, ACTN1, DUSP6, RGMA, RBM14, DSC2, EGLN3, KIAA0513, GRAMD2B, RPL18A, FTL, FAM174B, FADS3, THBS1, GBA1, CLDN7, RALGAPA2, NDRG1, IFIT3, REEP2, LY6E, MEIS2, FXYD6, TEFM, BNIP3L, PHPT1, THY1, SAMD4A, HIC2, SALL4, CCDC124, TNC, HPGD, EFEMP1, UCHL1, CPNE1, IL1R1, TENT5A, SPTLC3, PEG10, SMPDL3A, COL3A1, TNFSF10, THEM6, PLOD2, PER1, ATP2B1, F3, BEND3, SLC46A3, PGAM1, CNN2, COL1A2, CAPG, LEO1, ZC3H12C, TNFRSF12A, UCP2, RGS4, ADGRG6, DDAH1, ASAH1, FAT1, RASD1, SEMA4B, PTX3, SLC29A1, RPL8, HAVCR2, FAM43A, INHBB, TCAF2, ROBO4, PCDH12, FGF2, CH25H, ID2, PDE2A, ERP29, VAT1L, FAM124B, FAM167B, MXRA7, GRAP, PIEZO2, LIMCH1, ATP5MF, CAVIN1, RGS14, MICAL1, HSPA12A, LMBR1L, BTNL9, TM7SF2, PRXL2A, TSC22D1, SIDT1, TSPAN7, CREG1, COL1A1, RPGR, HK2, CCDC85C, IL16, ACKR3, ITGB3, TALDO1, RAPGEF4, CADPS2, GALNT18, RPL39L, PTPRF, NEURL1B, MPZL2, PPP1R3G, SC5D, CRIM1, FAM229A, GALNT14, CTHRC1, RPS21, MANBA, CHST2, RTL10, DNAJB11, RGS10, PPA1, ERRFI1, C1GALT1C1, DDB2, TMOD2, TPM1, VIM, PROX1, CD83, SORBS2, LSM7, TOR3A, ARHGEF12, STC1, VWF, ARRDC4, LAMB3, RIMKLB, DNAJC1, RPS23, FBXW7, LMO2, C11orf68, KITLG, ATP6V0E1, DCLK1, TLE4, SYNPO, IGF2, EFNB2, SLC2A3, NMT2, FUCA1, BMP3, CDH2, CAPN11, VPS18, PRKG1, RPS28, IQSEC3, IL18R1, TUBA4A, ITGA8, MTCL1, ITGB2, ADRA1D, TBXAS1, DEPP1, NID1, SPAG4, PLXDC2, STIM2, PDZD2, NFATC2, MARCHF4, TRPS1, MME, LGALS1, PDLIM4, AKT2, CELF2, CCNY, TNS1, MYCN, ACSF2, PDGFA, SIAH1, RAB31, ITPR1, MYO15B, ITGA2, CALCRL, LRRC4, SLC23A2, SPAAR, FAM131A, EEPD1, SLC8A3, MCRIP1, IQSEC2, CDH10, SLC16A3, M6PR, NTN4, CEBPB, TCN2, MEX3A, OGFRL1, RUVBL1, LLGL2, PLPP3, HSPA2, PGF, N4BP3, NPR1, MRPL28, DDIT4, HYI, CIAO2B, AFF3, PGM1, FLNA, ALDH7A1, NHERF2, GJA4, TIMP2, FLNB, SLC9A9, HMGA1, LPL, PCSK5, HES1, COL13A1, DYNC2I1, B4GALT2, ZNF366, ZCCHC14, LY96, SALL1, CCN1, ENC1, SHROOM4, AMD1, NECTIN1, ARHGEF28, ISYNA1, MAF, UNC5B, EEIG1, KLF2, RPS6KA4, MAPK8IP3, ARL4C, EMILIN2, NR3C1, CREM, NUCB2, GLCE, ALDOC, AJUBA, CLPP, EHD1, RPL35, SOX17, NR4A1, SPOCD1, IL17RE, RIPOR3, PPME1, NETO2, DLG4, ABCA1, ADM, FAM107A, PLA2G4A, TNFAIP3, SLC17A9, CPM, VAMP8, ID1, KISS1, LCN9, PCSK1, BCL2L11, HOXD8, TXNRD2, TEK, ANXA1, HIPK2, GIMAP5, PPP1R13L, ACAT2, HEY1, CLEC2B, SLC2A1, RRAGD, APOLD1, SMAGP, BRD3, CTSA, CPT1A, CLDN11, IFITM10, CHTF8, ANXA3, HECW2, S100A10, MAGI1, CCN2, PLPP1, KRT80, CDH4, LOXL1, HEXB, GRN, JDP2, PRX, SLC7A11, ALDOA, HSD17B2, PRKCE, COX8A, GPSM1, DEPTOR, SORT1, IL6ST, CXCL16, BMP4, TLE2, IQGAP2, CHCHD3, NEDD9, ARID5B, CD109, AMH, CYGB, OSTM1, PRKAR2B, MTMR10, CHST1, RASSF7, LYVE1, PRND, MAFF, PDGFD, IFITM1, LAMC2, TRIP10, UAP1L1, ACER2, POLR2E, TBX3, SPRED1, KCNQ3, ADGRV1, SLC35G1, UNC5C, SETBP1, BCAR1, RMI2, LAMB1, CDC20, LGR5, PKIB, ITM2A, ST6GALNAC3, EDN1, RSRP1, PTCHD1, LHFPL6, INSIG1, RFLNB, IRF2BP2, CCDC74A

Column: pwad027_suppl_supplementary_table_s1.xlsx-hVEC_WT_hypoxia_vs_normoxia-Symbol
Caption: 857, 259, 205 downregulated DEGs in hMSCs, hVECs, and hVSMCs, respectively (Fig. S1E and **Table S1**)  Click here for additional data file
Genes (512): FAM131A, CD109, UNC5C, IFITM10, POLR2E, PROX1, BCL2L11, MXRA7, DDIT4, CHST2, RBM14, COX8A, BMP4, TMEM37, MTMR10, TMEM258, SHROOM4, RPL8, RPL35, OGFRL1, LCN9, HYAL2, NR3C1, HSPA12A, PHPT1, HPGD, SMAGP, RAB31, ADGRL4, PCSK6, C1GALT1C1, SALL4, LGALS1, CSRP2, CAVIN1, ATP2B1, PCSK1, TALDO1, JPH1, RPS21, CTSA, GSN, ITGB3, DDIT4L, MRPL28, SALL1, TRAPPC6A, STIM2, ADRA1D, APOLD1, FBXW7, ACER2, THY1, TSC22D1, CLDN1, STC1, PEG10, WDR54, ACKR3, ALDOC, ZCCHC14, AK4, NECTIN1, AJUBA, ATP6V0E1, VIM, ADAMTS15, LOXL1, SPAAR, GSTK1, AXL, PGAM1, HOXD8, LASP1, MYO15B, PPP1R13L, PDE2A, FLNB, TCAF2, ANXA3, SPTLC3, IFITM1, GRN, GJA4, DLG4, VPS18, HECW2, APLN, IRF2BP2, MTCL1, LSM7, TNFAIP3, PCDH12, IGFBP3, ID1, CAV2, JDP2, TIMP2, RPL18A, RPS23, CDH4, DUSP6, F2R, PTPRF, LAMB3, TXNRD2, CRIM1, TMEM38B, MAPK8IP3, PIEZO2, CYGB, CH25H, NFATC2, IGFBP7, RPS6KA4, LAMC2, C2CD4B, CLDN11, TXNIP, RGS10, NEURL1B, ATP6V1E1, CD164, STXBP6, BMP6, MRPL1, IQSEC2, H1-0, DCLK1, RALGAPA2, PALMD, MANBA, SRSF8, PRCP, TNC, BBC3, SPRED1, BEND3, MCRIP1, COL3A1, PLA2G4A, CELF2, HOXD1, SPAG4, CLDN7, CAV1, CCNY, ZNF185, LIPA, LIMCH1, PPA1, KRT80, HYI, F8A2, TEK, GPR137B, CDH10, PLXDC2, GIMAP5, PRKCE, GBA1, MAF, NPR1, ARHGEF12, PRX, HSP90B1, IQSEC3, RASD1, REN, C11orf68, RGS14, AMOTL2, AMH, TPM1, CAVIN2, MAFF, TCN2, VAT1L, DDAH1, CCN2, SLC46A3, EMCN, HES1, KCNJ2, FGF2, SORBS2, MRPL33, RTL10, ADGRG6, NR4A1, EHD1, ICOSLG, TSPAN13, RASSF7, DYNLT5, ME1, THBS1, RGS4, NETO2, GALNT6, PGM1, GATA5, LYN, DSC2, ISYNA1, PTP4A3, SAMD5, PDE4B, IL6ST, INSIG1, SLC7A11, SLC50A1, EMP3, PPIC, CAPN11, HIPK2, ROBO4, SLC16A3, OSTM1, CLPP, PRKAR2B, CD83, SMPDL3A, CPT1A, HMGN5, TUBA4A, GRAP, CCDC124, UCHL1, EEPD1, CNN2, RMI2, PROM1, DYNC2I1, EGLN3, ARHGEF28, KITLG, IL17RE, RRAS, ACP5, TNIP1, ITGA3, FAM43A, SOX17, PCSK5, SLC2A1, FAM174B, ERRFI1, ADAMTS1, FXYD6, ASAH1, EDN1, TLE2, RSRP1, ADGRV1, SC5D, BNIP3L, KIAA0513, CEBPB, RPL39L, ACTN1, RAPGEF4, COL1A1, SLC17A9, GALNT18, FUCA1, TOR3A, HMOX1, PTX3, ID2, RIPOR3, PTCHD1, MGLL, ALPK3, CAPG, TENT5A, NUCB2, GLCE, SETBP1, ARRDC4, TRPS1, NHERF2, MACO1, COL21A1, ITGB2, MYCN, LGR5, CEACAM19, LYVE1, PDK1, CHTF8, ITGA8, IL18R1, PPIB, ACSF2, ANXA1, IL1R1, ATP8A1, AKT2, MANF, HK2, PLPP1, PKIB, MEX3A, TNFRSF12A, PDGFB, ADAMTS9, PDGFD, PBX1, ADSS1, CDC20, MYEOV, UNC5B, RASGRP3, RRAGD, CHST1, HSPA2, TBC1D3F, DEPTOR, SLC30A1, MEOX2, HSD17B2, RPP25, IRF2BPL, PLOD2, TSPAN7, KCNQ3, MME, SEMA4B, CDH2, F3, PRKG1, FAM229A, IQGAP2, HIC2, IFIT3, VAMP8, SYNPO, SLC8A3, ARL4C, FADS3, SIDT1, SAMD4A, PLPP3, GALNT14, MRC1, TAGLN, KLF2, AURKA, CREG1, RUVBL1, FTL, NEDD9, FAM107A, SLC9A9, ITM2A, TBX3, TCIM, CADPS2, ST6GALNAC3, PGF, DNAJB11, GPSM1, MYL9, ANKRD1, FLNA, HOXD3, NMT2, CXCL16, EFNB2, LY96, TMOD2, LRRC4, CREM, HEXB, CHCHD3, TMEM185A, CNKSR3, COL13A1, RIN2, FLNC, MTHFD1L, PYCR1, PRXL2A, ENO1, RGL1, CLEC2B, COL1A2, LY6E, TEFM, ADM, TFRC, SMPD1, PRND, RGMA, HAPLN1, ZC3H12C, NEBL, ALDOA, ATP5MF, TPP1, MAGI1, AMDHD2, OPN3, NPTX2, RPGR, SPOCD1, IGF2, CIAO2B, HAVCR2, BCAR1, CPM, TNS1, CD276, TNFSF10, GRAMD2B, DIPK2B, TRIP10, ZNF366, NID1, PDZD2, M6PR, ERP29, HEY1, FAM167B, N4BP3, NDRG1, CBX2, DUSP10, BMP3, LDHA, BTNL9, LAMB1, SULF2, CALCRL, NQO1, MICAL1, RPS15A, HPSE, VWF, ACAT2, ITPR1, MYRF, RFLNB, LHFPL6, JAG1, CCDC85C, AFF3, HMGA1, CTHRC1, ADCY6, DDB2, TLE4, UCP2, PDGFA, RIMKLB, LPL, NTN4, UBC, SIAH1, SLC2A3, ITGA2, EPAS1, AMD1, CCN1, KISS1, MPZL2, IL16, LMBR1L, PDLIM4, B4GALT2, EEIG1, PER1, UAP1L1, INHBB, S100A10, FAM124B, BRD3, TBXAS1, SLC35G1, SIPA1L2, SLC29A1, LMO2, ENC1, THEM6, DNAJC1, MEIS2, FAT1, TM7SF2, PPME1, ALDH7A1, CCDC74A, EHD4, SORT1, DEPP1, LIMD1, LEO1, CHRM3, ARID5B, SDF2, ABCA1, PPP1R3G, LLGL2, CPNE1, EFEMP1, REEP2, RPS28, SGK1, SLC23A2, RBP7, EMILIN2, RCC1L

Column: pwad027_suppl_supplementary_table_s1.xlsx-hVEC_HIF1KO_vs_WT_in_hypoxia-GeneID
Caption: 857, 259, 205 downregulated DEGs in hMSCs, hVECs, and hVSMCs, respectively (Fig. S1E and **Table S1**)  Click here for additional data file
Genes (477): SLC7A5, C1QTNF3, SLC7A11, EMCN, LMTK2, IGF2BP3, UVSSA, RNF213, NDUFA1, PORCN, TEAD1, S100A4, APAF1, ZNF428, DKK1, MAP1LC3A, NENF, TMEM102, PCDHA10, AHR, POMP, IQGAP3, TXNRD2, COL5A1, TNFSF4, SLFN11, TRIM56, CDK5, ACP5, FOXC2, ROMO1, KNL1, TMCO6, BNIP3L, SARS1, NCR3LG1, TANC1, ADAM9, SGMS2, H6PD, SIK1, LOXL1, GOLGA8M, PLOD2, DNHD1, NAV2, GRIA1, INHBA, VCAN, GTSE1, GATA2, GPR162, MLPH, TMEM150C, SEL1L3, SDC1, MICAL2, ISG20, NCAPG2, ATP2B4, ALDH1L2, COL3A1, ATP5PD, THBS1, SHROOM4, PDK1, CCDC85C, KMT2D, S100A3, MMP16, AK4, ZNF37A, SURF1, BNIP3, VEGFA, COL25A1, GJA4, KIAA1549L, CITED4, LIPG, RAB36, SMAGP, PAK1, ZNF524, BBX, IFIT3, ZNF714, PABPC4L, ASPH, SMG1, LRRC34, KIF14, LY6E, MRPL34, TCEAL1, AAK1, NUDT15, IFI27L2, USP34, SMC4, LRP8, RGS14, SEMA3A, MFAP2, HIF1A, CD37, CD44, GALNT14, KCTD12, HEATR1, CD36, RORA, HSPG2, SLC46A3, TBC1D15, SMC2, TIMP1, MRPL54, ZC3HC1, RPS27L, NFAT5, SLC67A1, ZNF559, LIMD2, CYGB, PTPRK, KIF15, ARHGAP11A, POM121, ZNF621, CCDC80, DNAJC15, MRPL32, ADCY7, PTCHD4, CEP170B, SETBP1, RAC2, DSG2, UBE4A, DCBLD2, PTPRF, KIF21B, TNIK, OLFML2A, C16orf89, NSMCE1, RRAGD, HK2, PDE9A, ZDHHC20, TCN2, FAN1, CTHRC1, ZNF296, NOMO3, APOE, COMMD5, NINJ1, E2F7, MAGEH1, TIMM8B, NCAPD2, ESPL1, ASB2, HERC3, MTCL1, GDF15, LAMB3, RAMP2, TTF2, DGKE, ASH1L, ASGR1, RENBP, GMFG, SLC49A3, HSPA12A, TTLL3, LNPEP, SLC45A4, TOR4A, ITPR3, EMID1, CCDC12, GGT5, FBN2, LMO2, TGFBI, BUB1, NOTCH2, CENPE, EXOC6, CLEC11A, ADAMTS2, RBMS2, ZNF469, SULF1, CACNA1C, LDHA, TFCP2, MAVS, ZFAND2B, EDNRB, BTG2, MME, LCP1, KNTC1, NRIP3, STC2, MCF2L, C11orf96, CDH2, INSYN2B, TCAF2, RELB, FZD7, ZNF366, RALGPS2, TNFRSF21, ITGA11, SOD3, SMPDL3A, CCDC24, LRP1, NCEH1, GPC1, CPVL, ITGA6, GBE1, SLC7A2, BUB1B, TMEM158, CYP27A1, GNL3L, MYCN, NDE1, C3orf18, RPP25, ALCAM, CREB3L2, EDIL3, OXSR1, BCL9L, ISG15, CSPG4, STAP2, ITGA8, CD83, NTN4, CRACD, ZNF506, FUCA1, P4HA1, USP37, MYL5, MRTFB, COL6A3, ADGRG6, C18orf54, H2BC12, NFKBIZ, CCNA2, EXOSC4, ARSI, SSUH2, EFS, FLNB, HMGXB4, CBLN2, PLIN2, MAP1A, ZNF770, CDH11, MRC2, EVC, TNC, IGF2, PDPR, RARRES2, FAM124B, ADAM19, FN1, MYOF, CREB3L1, ARSJ, NSD1, CCN2, SGF29, TCEAL3, PFKFB3, BTNL9, ARPIN, AFAP1L2, BRCA2, TCIM, VWF, FABP4, CRMP1, ABCC4, COL1A1, SLC12A6, MAF, LOX, TAF9B, MXRA5, ZNF236, GFPT2, KRT8, C12orf75, SACK1D, RAB27B, MYO9A, CEBPZOS, ITM2A, AURKA, CYBA, TRIM44, ABCA1, USP31, RNF26, UBXN11, COL12A1, PARM1, KCNQ1, ATF7IP, IDH3A, PRX, HSD17B14, KRT19, LTBP2, SMCR8, RBP7, CRYBG1, PPIC, PRC1, CLNS1A, SURF2, CTSD, AFF3, DPYSL4, TOP2A, PRKCE, FLNC, COL4A6, NOTCH3, EP400, HPS3, MICAL3, VWCE, SDC2, SMIM26, CLDN11, ID2, KRT18, RAB11FIP1, PGM1, LIN28A, SLC16A3, NFATC3, SSTR1, MTCL2, PRR11, STK32C, RAB11FIP2, NFATC2, FAM20C, EFEMP1, NUDT3, PRUNE2, ABLIM1, PAPPA, MGLL, WDR45, COPS9, MTX3, RNF152, THY1, MYO5A, ANLN, TSPAN7, TGFB2, F2RL3, ATXN7, SYNJ2, KCNJ5, PDE4DIP, TNFRSF14, SPOCD1, DIPK2B, NNMT, PAK1IP1, CD22, MIDEAS, SCARA3, MKI67, SDF2, IFI6, STMN2, C12orf57, SLC6A6, LAMC2, VAMP5, PM20D2, AJAP1, HAS2, IFITM10, RBP1, SLC2A1, COL1A2, NOP10, PLK1, PTPN13, GIT2, CIT, SERPINE2, KLF2, IDUA, F2RL1, REN, CERS4, STARD9, SYNE3, UBR4, MATK, SPINK5, MTPN, STK17B, KLHL4, MRPL3, S100A6, AXL, MNS1, JDP2, TAF1, CENPF, PLPP1, GNB4, CLSPN, AHNAK2, PDGFRB, CD79B, PLAT, DAAM2, GAMT, TAGLN, ATP5PO, KCNQ3, SMC1A, PCDHGB7, MGMT, WNT5A, SFRP1, PEG10, FTO, WWC2, NKX2-3, HLA-DRB1, GALNT6, FOXM1, PYCR1, RAPH1, HOMER3, CCDC28B, KIF20A, ASPM, FZD9, ZC3HAV1L, STK32B, ZNF445, GATA5, TSTD2, BMAL2, EGFR, FBXL18, NEK2, ATP5F1E

Column: pwad027_suppl_supplementary_table_s1.xlsx-hVEC_HIF1KO_vs_WT_in_hypoxia-Symbol
Caption: 857, 259, 205 downregulated DEGs in hMSCs, hVECs, and hVSMCs, respectively (Fig. S1E and **Table S1**)  Click here for additional data file
Genes (480): LOXL1, MYOF, CDH11, RBP7, EP400, CCDC85C, COL1A2, EXOC3L2, PRKCE, COL1A1, ITGA8, FZD7, GBE1, NFATC3, CCDC12, MTX3, PCDHA10, FOXM1, USP34, RORA, STC2, WWC2, EXOC6, CYP27A1, C16orf89, THY1, ESPL1, RPP25, NCAPG2, IGF2, PLPP1, NDUFA1, PYCR1, EGFR, ABCA1, TRIM56, DCBLD2, PRC1, EFEMP1, MRPL54, MAP1A, GALNT14, TIMM8B, CLEC11A, TGFBI, FBXL18, LIN28A, GPC1, TAF1, HEATR1, RBP1, SURF1, ARHGAP11B, ANLN, CITED4, RNF26, OXSR1, BNIP3L, MMP16, SOD3, NCAPD2, CCDC80, MFAP2, PRX, ITM2A, NUDT15, LRP8, PTCHD4, KNTC1, NSMCE1, UVSSA, EMID1, LMO2, SLC2A1, STK17B, SETBP1, NCEH1, SLC7A2, EDIL3, MATK, IQGAP3, NOTCH2, CENPE, UBR4, KNL1, DNHD1, FABP4, PLOD2, TCEAL3, TRIM44, TNC, ALCAM, SPOCD1, WDR45, RAMP2, SGF29, H2BC12, COL25A1, CCN2, SERPINE2, HAS2, ITGA6, BMAL2, CD22, MIDEAS, SLC46A3, ADAMTS2, FUCA1, NENF, ADCY7, RALGPS2, LTBP2, TEAD1, HMGXB4, KCTD12, SLC7A5, SLFN11, VWF, CREB3L1, ZNF524, CLDN11, TNFRSF14, NAV2, NCR3LG1, CYBA, TMEM102, PFKFB3, COL4A6, LIMD2, PDE9A, CBLN2, SSTR1, INSYN2B, SEMA3A, MKI67, CENPF, LCP1, UBXN11, MYL5, TCIM, CPVL, NUDT3, P4HA1, MGMT, IDH3A, RELB, CRMP1, CD36, ATP2B4, SURF2, AXL, LOX, GDF15, KIF20A, PORCN, ISG20, KCNQ1, GPR162, FBN2, ISG15, EXOSC4, AJAP1, PDE4DIP, MICAL2, S100A4, ZNF469, CEP170B, SLC45A4, SCARA3, C1QTNF3, CIT, E2F7, TTF2, GTSE1, RAB11FIP2, SDC1, MRPL32, TSTD2, HK2, DAAM2, KMT2D, GJA4, CLSPN, GMFG, PLK1, RNF152, SLC49A3, ALDH1L2, AHNAK2, STARD9, TCEAL1, SMCR8, SDC2, ITGA11, NFAT5, NSD1, USP37, ADGRG6, SLC67A1, HSPG2, SACK1D, S100A3, GAMT, NFKBIZ, GNB4, APOE, PEG10, ATP5PD, GIT2, TMCO6, BRCA2, MYCN, GGT5, HGH1, MRPL34, NNMT, PARM1, LRRC34, NTN4, ADAM9, FAN1, KRT8, SLC12A6, KIF14, SMAGP, MRC2, AHR, CD83, MAGEH1, AFF3, USP31, FZD9, KCNQ3, BTNL9, MCF2L, IFIT3, SULF1, C3orf18, SMG1, ZNF445, ZNF559, HPS3, ADAM19, ATF7IP, FN1, HOMER3, IGF2BP3, ARHGAP11A, ABCC4, TOP2A, RENBP, NDE1, GFPT2, NINJ1, C12orf75, C12orf57, BUB1, SEL1L3, DNAJC15, DSG2, ATXN7, FAM20C, CRACD, KIF15, COL3A1, ZNF296, DPYSL4, LMTK2, KCNJ5, CLNS1A, LDHA, MAP1LC3A, MICAL3, PDPR, MTCL2, NOMO2, PABPC4L, RAB27B, RPS27L, CERS4, TAGLN, VAMP5, CDK5, MGLL, KIAA1549L, POMP, CCDC24, MXRA5, SPINK5, ARSJ, PPIC, STAP2, SGMS2, FTO, HERC3, SIK1, RRAGD, SMPDL3A, RAB11FIP1, TOR4A, LY6E, KLHL4, RARRES2, F2RL3, ASB2, DKK1, ZNF770, CD44, TIMP1, SDF2, REN, MNS1, IDUA, ITPR3, BCL9L, PTPRF, AK4, NRIP3, BNIP3, CDH2, PAK1IP1, SMC2, RBMS2, GNL3L, CCNQ, VCAN, TMEM158, IFI27L2, OLFML2A, STK32B, C18orf54, EFS, COL6A3, TNFSF4, CD79B, RAPH1, PRUNE2, SMC4, ARSI, MYO9A, GRIA1, STK32C, CEBPZOS, ZC3HC1, COMMD5, CCNA2, HLA-DRB1, KIF21B, PLAT, STMN2, C11orf96, WNT5A, RGS14, TBC1D15, MAVS, MME, COL5A1, GATA5, TNIK, ZNF37A, ZNF714, S100A6, ATP5F1E, ZNF621, ACP5, PTPN13, BBX, ZC3HAV1L, RAC2, GATA2, SLC6A6, CTSD, POM121, TMEM150C, VWCE, EDNRB, COPS9, H6PD, PCDHGB7, AFAP1L2, CYGB, KRT18, AAK1, SHROOM4, HSPA12A, HIF1A, LAMC2, PLIN2, CTHRC1, LIPG, NOP10, ASGR1, EMCN, PDGFRB, DIPK2B, TANC1, SYNJ2, NEK2, PGM1, ABLIM1, GALNT6, CCDC28B, TCAF2, PM20D2, TFCP2, MTPN, ROMO1, FLNB, MAF, TTLL3, MLPH, KLF2, TXNRD2, F2RL1, SMC1A, ASPH, ZNF236, TCN2, LRP1, DGKE, ASPM, EVC, SLC7A11, MYO5A, HSD17B14, TGFB2, LNPEP, CREB3L2, IFI6, SSUH2, SYNE3, KRT19, BTG2, NOTCH3, TNFRSF21, ZNF428, JDP2, CD37, PAPPA, CACNA1C, TSPAN7, SMIM26, FLNC, FAM124B, ATP5PO, BUB1B, CSPG4, MRTFB, RNF213, ZDHHC20, IFITM10, PTPRK, NOMO3, SLC16A3, RAB36, VEGFA, AURKA, GOLGA8M, THBS1, ZFAND2B, NKX2-3, ZNF366, SFRP1, COL12A1, UBE4A, ASH1L, TAF9B, FOXC2, MRPL3, APAF1, ID2, ZNF506, PAK1, ADRA2B, NFATC2, MTCL1, PDK1, PRR11, LAMB3, INHBA
